Paper: PMC8709732
Gene lists read by software from the paper's tables and supplementary files (Rummagene). Names were converted to human gene symbols, whatever the organism studied; row order is not kept.

Column: jib-18-20210028.nxml--Name
Caption: WDR1, ERRFI1, whereas, group B (demarcated in orange) consisted of PRG2, FMR1, DEFA6-(?-100), cytf_human. **Table 7**  10 highly significant, direct and physical network associators of POTEERELAHMOX2EZH2p-10Y-ERBB1WDR1ERRFI1Cytf_humanPRG2FMR1DEFA6 (?-100)
Genes (7): HMOX2 FMR1 ERRFI1 PRG2 RELA EZH2 WDR1
